Paper: PMC12521880 (part 2 of 2)
Source: Rummagene, which extracts columns of genes from supplementary tables. Genes are given as human symbols even where the study used another organism, and not in the table's order.

Column: DNEU-85-0-s004.xlsx-unique_proteins_Gaertner_et_al-Supplementary_table_S2_proteins_uniquely_identified_in_Gaertner_et_al
Genes (1936): A2M, A4GALT, AADAT, AARS1, AASS, ABCA3, ABCA5, ABCG2, ABCG4, ABHD12, ABHD13, ABHD17C, ABHD6, ABL2, ABLIM1, ABLIM2, ABLIM3, ABTB3, ACAN, ACAP3, ACBD5, ACER3, ACHE, ACIN1, ACOT6, ACOX3, ACSBG1, ACSF3, ACTA2, ACTB, ACTG1, ACTN2, ACTR3B, ADAM11, ADAM22, ADAM23, ADAMTS2, ADAP1, ADAR, ADARB2, ADCY1, ADCY6, ADCYAP1R1, ADD2, ADGRA1, ADGRB2, ADGRB3, ADGRG1, ADH1C, ADIPOR1, ADO, ADPRH, ADPRS, ADRA2A, ADSS1, ADSS2, AFAP1, AFP, AGL, AGO4, AGPAT3, AGPAT5, AGT, AGTPBP1, AHDC1, AHSG, AIG1, AKAP10, AKAP7, AKAP8, AKR1B10, AKR1E2, ALDH2, ALDH3B2, ALDOA, ALG9, ALK, ALS2, AMACR, AMBP, AMER2, AMN1, AMPH, ANGEL2, ANK1, ANKIB1, ANKRD10, ANKRD13B, ANKRD13C, ANKRD44, ANKRD52, ANKS1B, ANO10, ANO5, ANO8, ANXA7, AP1AR, AP2S1, AP3S2, AP4E1, AP4M1, AP4S1, APBA1, APBB2, APC2, APOA2, APOA4, APOBEC4, AQP1, AQP4, ARGLU1, ARHGAP33, ARHGAP39, ARHGAP44, ARHGDIG, ARHGEF1, ARHGEF10, ARHGEF2, ARHGEF4, ARHGEF9, ARL4C, ARL5B, ARL6IP1, ARL8B, ARL9, ARMC3, ARMH3, ARMH4, ARNT2, ARPP21, ARRDC1, ASB1, ASL, ASPSCR1, ASTN2, ASZ1, ATCAY, ATG4B, ATG7, ATIC, ATN1, ATP1A2, ATP2B2, ATP5IF1, ATP5MJ, ATP6AP2, ATP6V0C, ATP8A1, ATP8A2, ATPAF1, ATRNL1, ATXN10, ATXN2, ATXN3, AUH, B2M, B3GALT6, B3GAT3, B3GLCT, B4GALNT4, B4GALT7, B9D1, BABAM2, BACE1, BAIAP2L1, BAZ2A, BBOX1, BCAN, BCAS1, BCHE, BCKDK, BCL11A, BCL11B, BCL7A, BCL9L, BECN1, BEND5, BET1, BHLHE22, BHMT2, BICD1, BKGD, BLTP1, BLTP3B, BMERB1, BMI1, BMPR2, BORCS6, BPHL, BPTF, BRAP, BRD2, BRINP1, BRINP3, BRSK1, BSN, BTBD10, BTBD17, BTRC, C10orf88, C11orf58, C11orf87, C12orf57, C17orf75, C18orf32, C19orf12, C1QL2, C1QTNF3, C1QTNF4, C1R, C1orf198, C1orf21, C1orf50, C1orf52, C2CD4C, C2orf69, C3orf38, C5orf15, C5orf24, C5orf63, C6orf120, C9orf72, C9orf78, CA10, CA13, CA8, CAB39L, CACNA1B, CACNA1E, CACNA2D1, CACNA2D2, CACNA2D3, CACNB1, CACNB2, CACNB4, CACNG2, CACNG5, CAD, CADM2, CADPS, CADPS2, CALB1, CALB2, CALM2, CAMK2A, CAMK2B, CAMK4, CAMKMT, CAPN2, CAPN7, CAPNS2, CAPRIN2, CASKIN1, CBLN1, CBLN2, CBLN3, CBR4, CBS, CBX8, CCAR1, CCDC124, CCDC127, CCDC149, CCDC181, CCDC28A, CCDC32, CCDC85A, CCDC92, CCK, CCN2, CCNY, CCP110, CCS, CD151, CD200, CD248, CD274, CD34, CD44, CD59, CD82, CDC26, CDC42EP3, CDH10, CDH13, CDH20, CDH4, CDH5, CDH7, CDH8, CDK14, CDK17, CDK19, CDK5R1, CDKL5, CDKN1B, CELF2, CELF3, CELF4, CELF5, CELF6, CELSR3, CEMIP2, CEND1, CENPV, CEP78, CEP97, CEPT1, CERS1, CERS4, CERS6, CFAP298, CFAP418, CFAP43, CFD, CFH, CHAMP1, CHCHD1, CHCHD10, CHCHD2, CHD4, CHD6, CHGA, CHGB, CHID1, CHL1, CHMP1B, CHMP2B, CHN1, CHRM2, CHRNA7, CHST4, CHSY1, CIAO2A, CLCN3, CLCN4, CLEC3B, CLIC2, CLN5, CLN6, CLSTN2, CLSTN3, CLU, CLVS1, CMTM4, CNIH2, CNIH4, CNKSR2, CNNM2, CNP, CNR1, CNRIP1, CNTFR, CNTN1, CNTN3, CNTN4, CNTN5, CNTNAP1, CNTNAP2, CNTNAP5, COA3, COA5, COA6, COBL, COL11A1, COL12A1, COL18A1, COL1A1, COL3A1, COL4A1, COL4A2, COL5A1, COL6A1, COL6A2, COL6A3, COLEC12, COMMD3, COMMD7, COP1, COPS9, CORO1B, CORO2A, CORO2B, CORO6, COX14, COX17, COX20, CPE, CPEB2, CPEB3, CPEB4, CPNE4, CPNE7, CPNE8, CPPED1, CPSF1, CPTP, CRACD, CRAT, CRHR1, CRMP1, CROCC, CRPPA, CRTC1, CRYAB, CRYBB2, CRYBG3, CRYL1, CRYZL1, CSDC2, CSMD1, CSNK1D, CSNK1G2, CSPG4, CSPG5, CTBP2, CTBS, CTHRC1, CTIF, CTNNA3, CTNNBIP1, CTSH, CTTNBP2, CUX1, CWC25, CYB5D2, CYBC1, CYLD, CYP4A22, CYSTM1, CYTH1, CZIB, DAAM1, DAB1, DAB2, DAB2IP, DAGLA, DAP, DBF4, DBNL, DCAF8, DCBLD1, DCBLD2, DCLK2, DCN, DCUN1D4, DCXR, DDC, DDRGK1, DDT, DDX19B, DDX43, DDX46, DEFB4A, DENND11, DENND2A, DEPTOR, DERL1, DERL3, DGCR8, DGKB, DGKE, DGKG, DGKI, DGUOK, DHCR24, DIDO1, DIP2A, DIP2C, DIPK2A, DIRAS1, DIS3L2, DLG2, DLG5, DLGAP1, DMAC2, DMGDH, DMTN, DMXL1, DMXL2, DNAAF10, DNAJB1, DNAJB2, DNAJC12, DNAJC16, DNAJC18, DNAJC6, DNAL1, DNAL4, DNASE2B, DNER, DNM3, DNTTIP2, DOC2B, DOCK11, DOCK3, DOCK4, DOLPP1, DOP1B, DPF1, DPF3, DPP10, DPP6, DSC1, DTWD2, DTX2, DUSP22, DUSP3, DUSP5, DVL1, DYM, DYNC1I1, DYNLT3, DYRK2, EBF3, ECHDC1, ECHS1, ECPAS, EDIL3, EEF1A2, EEF1AKMT1, EEF1AKMT2, EEF1E1, EFCAB6, EFEMP1, EFNA2, EFNB2, EFR3A, EHHADH, EI24, EIF1B, EIF2S2, EIF4EBP3, ELAPOR1, ELAPOR2, ELAVL2, ELFN2, ELMOD2, ELN, ELOB, ELOVL2, ELOVL4, EMC6, EMILIN2, ENC1, ENDOD1, ENO2, ENPP2, ENPP6, ENTPD2, ENTPD6, EPB41L2, EPB41L4B, EPDR1, EPG5, EPHA3, EPHA5, EPHB1, EPHB6, ERAP1, ERBB4, ERC2, ERCC8, ERG, ERG28, ERLIN1, ESAM, EVI5, EVI5L, EVL, EXD3, EXOG, EXOSC6, F12, F13A1, F8A3, FAABTP, FABP4, FABP9, FAHD1, FAM110B, FAM117B, FAM131B, FAM135A, FAM167A, FAM168A, FAM171A1, FAM171B, FAM177A1, FAM185A, FAM193A, FAM20C, FAM219A, FAM234B, FAM8A1, FAR2, FAT3, FAT4, FBLN5, FBXL15, FBXL16, FBXL2, FBXL8, FBXO41, FBXO45, FDX1, FER, FERRY3, FETUB, FGA, FGD4, FGF12, FGF13, FGFR3, FHIP1B, FHIP2A, FHIT, FHL1, FHL2, FIG4, FKBP11, FKBP1A, FKBP1B, FMC1, FMN2, FMO4, FNBP4, FNIP2, FOLH1, FOLR1, FOXG1, FOXK2, FOXP1, FRMD4A, FRMD8, FRMPD4, FRRS1L, FRY, FSD1L, FSTL5, FUCA1, FUT8, FYN, FZD3, FZD7, GAB2, GABARAPL1, GABBR2, GABPB1, GABRA1, GABRA2, GABRA3, GABRB2, GABRG2, GAD2, GADD45GIP1, GAK, GALC, GALK1, GALNS, GALNT17, GARNL3, GC, GCHFR, GCLM, GCSH, GDE1, GDPD4, GDPD5, GEMIN4, GEMIN8, GFAP, GFM2, GFOD1, GFRA1, GFRA2, GFRA4, GGACT, GGH, GGT5, GGT7, GJD2, GLB1L2, GLRA2, GM2A, GMDS, GMNC, GMPR2, GNA12, GNAL, GNAZ, GNB5, GNG10, GNG2, GNG4, GNG5, GNG7, GNMT, GNPAT, GNPDA2, GOLGA7B, GPATCH11, GPC2, GPC3, GPM6A, GPR107, GPR137C, GPR158, GPR37L1, GPT2, GPX3, GRAMD1B, GRAMD4, GRIA1, GRIA2, GRIA3, GRIA4, GRID1, GRID2, GRIK2, GRIK3, GRIN1, GRIN2B, GRIP1, GRK5, GRM1, GRM3, GRM4, GRM5, GRM7, GRM8, GSKIP, GSTA4, GTF2I, GUCA2B, GUCY1A1, GUCY1A2, GUCY1B1, GULP1, GYPC, GYS2, H1-0, H2AJ, H2AX, H2AZ1, HABP4, HADHB, HAGH, HARS1, HAS3, HBB, HBE1, HCN3, HCN4, HDAC10, HDGFL3, HDHD3, HDHD5, HEATR1, HEATR5A, HECA, HECW1, HEG1, HEPACAM, HEXIM1, HGH1, HID1, HIGD1C, HIGD2A, HINT2, HINT3, HKDC1, HMGN4, HMOX1, HNMT, HNRNPC, HNRNPH1, HOMER1, HPCA, HPCAL1, HPCAL4, HRAS, HS6ST2, HSD11B1L, HSDL1, HSPA13, HSPA2, HSPB8, HTATIP2, HYCC1, ICOSLG, IER3IP1, IFFO1, IFI30, IFT27, IGFBP2, IGFBP5, IGFBP7, IGLL1, IGSF11, IGSF9B, IKBKG, IL1RAP, IL6ST, INIP, INPP4B, INPP5A, INPP5J, INPP5K, INSIG1, INTS15, IPO5, IQSEC3, ISCA2, ISLR2, ITGA1, ITGA2, ITGA9, ITGB8, ITGBL1, ITIH2, ITPR1, JAGN1, JAM2, JMJD8, KALRN, KANK3, KANK4, KAZN, KBTBD11, KBTBD2, KBTBD3, KCNA2, KCNA3, KCNC1, KCND2, KCND3, KCNIP1, KCNMA1, KCNQ2, KCNT1, KCTD1, KCTD12, KCTD16, KCTD4, KCTD5, KCTD8, KHDRBS2, KIAA0319, KIAA0319L, KIAA0930, KIAA1549, KIAA1549L, KIF21A, KIFBP, KIRREL3, KLC1, KLHDC2, KLHL18, KLHL3, KLHL5, KLHL9, KNDC1, KNG1, KPTN, KRT13, KRT14, KSR2, KYAT1, LAMA4, LAMP2, LAMP5, LARGE1, LARP6, LCLAT1, LCP1, LDAH, LECT2, LEF1, LEPROT, LGALS1, LGI1, LHFPL1, LIMCH1, LIMS2, LINGO1, LINGO3, LIPA, LMBRD2, LMF1, LMNB2, LMO3, LMTK2, LPAR1, LPGAT1, LPIN2, LRCH1, LRFN1, LRFN2, LRFN3, LRFN5, LRP11, LRP1B, LRRC1, LRRC4C, LRRC57, LRRC7, LRRC73, LRRC75B, LRRC8C, LRRTM3, LRRTM4, LRSAM1, LSAMP, LSM14A, LSM7, LUM, LUZP2, LY86, LYG2, LYN, LYPD1, LYRM7, LYST, LYZ, MAB21L1, MACROH2A1, MAF1, MAGI2, MAIP1, MAN1B1, MAN2A2, MANBAL, MAP1LC3A, MAP1LC3B, MAP3K12, MAP3K13, MAP6, MAP7D2, MAPDA, MAPK10, MAPK8IP1, MAPK9, MAPT, MATCAP1, MB21D2, MBNL3, MBOAT2, MBP, MCEE, MCF2L, MCF2L2, MCM3AP, MCTP1, MDGA1, MDGA2, ME3, MECP2, MED15, MED23, MEF2C, MEGF10, MEIS1, MEIS2, MESD, METTL13, METTL9, MEX3B, MFAP2, MFN1, MFSD1, MFSD6, MGLL, MICU3, MIEF1, MIGA1, MIGA2, MKRN2, MLC1, MLLT11, MLST8, MLYCD, MMAA, MMAB, MMD, MMRN2, MOB1A, MOCS2, MON1A, MORN4, MOSPD1, MOXD1, MPC1L, MPHOSPH8, MPP2, MPP3, MPPED1, MPZL1, MRAS, MRM1, MRM2, MRM3, MRPL16, MRPL35, MRPL49, MRPL53, MRPL57, MRPS15, MRPS16, MRPS2, MRPS24, MSN, MSRA, MT-CO3, MT-CYB, MT-ND2, MT-ND3, MT-ND4L, MT-ND5, MT-ND6, MT4, MTCH1, MTCH2, MTCL3, MTHFD2L, MTIF3, MTMR2, MTMR3, MTMR7, MTRES1, MTSS1, MTSS2, MTURN, MTX3, MYDGF, MYG1, MYL1, MYL9, MYO15A, MYO16, MYO18B, MYO7A, MYO9A, MYT1L, MZT1, NAA20, NAA38, NABP2, NACC2, NAV3, NBEAL2, NCALD, NCAM2, NCAN, NCOA7, NCOR1, NCS1, NDRG4, NDUFA1, NDUFAF4, NDUFB11, NDUFB2, NDUFV1, NEBL, NEDD8, NEFH, NEFL, NEK4, NELL1, NELL2, NES, NETO2, NEU3, NEUROD6, NF2, NFIA, NFIB, NFIC, NFIX, NGEF, NGFR, NHERF1, NHERF2, NHLRC3, NISCH, NIT1, NKAIN1, NKAIN3, NKAIN4, NKAPL, NLGN1, NLGN4Y, NME1, NOAZFP, NOCT, NOL4L, NPAS3, NPL, NPTX1, NPTXR, NPVF, NPY, NQO2, NR2C2, NR2E1, NR2F1, NR2F2, NRAS, NRCAM, NRIP2, NRN1, NRXN1, NRXN3, NSG1, NSG2, NSUN6, NT5DC3, NT5E, NTAN1, NTNG1, NTNG2, NTRK2, NTRK3, NTS, NUB1, NUDT19, NUDT5, NUDT7, NUMB, NUP210, NUP35, NUP43, NXN, NXPH1, NXT2, NYAP2, ODR4, OGDH, OGFRL1, OGN, OLFM1, OLFM2, OLFM3, OMP, OPHN1, OPRL1, ORM1, OSBPL2, OSBPL5, OSBPL6, OSGIN1, OTUD6A, OTUD7B, OTULINL, OXA1L, P2RY1, PABPN1L, PADI3, PAG1, PAICS, PAK5, PAK6, PALLD, PAM, PAM16, PANK2, PANX1, PAOX, PAPSS2, PAQR9, PARK7, PARVA, PAX6, PBX1, PBX3, PCBP2, PCDH10, PCDH11X, PCDH17, PCDH19, PCDH7, PCDH8, PCDH9, PCDHAC2, PCDHGC5, PCLO, PCMTD2, PCP4L1, PCSK2, PCYT1B, PDE1A, PDE4B, PDE4DIP, PDE5A, PDE6D, PDE8A, PDGFRA, PDGFRB, PDX1, PDZD2, PECR, PENK, PFKFB2, PFKFB4, PGAP1, PGBD5, PGLYRP2, PGM5, PGPEP1, PHACTR1, PHAF1, PHC2, PHGDH, PHKA2, PHKG1, PHLDA1, PHRF1, PHYHIPL, PIGG, PIGU, PIGX, PIK3C3, PIK3CD, PIK3IP1, PIK3R1, PIP4K2C, PIP4P1, PITPNC1, PITPNM1, PITPNM2, PITPNM3, PKIA, PKM, PLA2G7, PLCB4, PLCD1, PLCH2, PLCL1, PLCL2, PLCXD3, PLD1, PLD3, PLEKHA6, PLIN1, PLP1, PLPP4, PLPPR1, PLPPR3, PLPPR4, PLSCR1, PLTP, PLXDC2, PLXNA4, PLXNC1, PLXND1, PNOC, PNPLA6, PNPO, PODXL2, POLA2, POLB, POLD1, POLD2, POLR2F, POLR3K, POMGNT2, POMK, PON1, POU3F2, POU3F3, PPFIA2, PPFIA4, PPIC, PPM1E, PPM1L, PPOX, PPP1R12B, PPP1R1A, PPP1R37, PPP1R9A, PPP2R2C, PPT2, PPTC7, PRAP1, PRDM11, PREB, PRELP, PRICKLE2, PRKAA2, PRKAB2, PRKAR1B, PRKAR2B, PRKCE, PRKCQ, PRKCZ, PRMT5, PRMT9, PRNP, PROCA1, PROS1, PRPF38B, PRR18, PRSS56, PRSS57, PRTFDC1, PRXL2A, PSD, PSD2, PSD3, PSENEN, PSME1, PSPH, PSRC1, PTAR1, PTDSS1, PTGDS, PTMS, PTP4A1, PTP4A2, PTP4A3, PTPN23, PTPN5, PTPRE, PTPRG, PTPRN, PTPRO, PTPRT, PTPRZ1, PTRHD1, PTS, PTTG1IP2, PUDP, PURG, PUS10, PVALB, PXK, PXMP4, PYGL, PYGO1, QNG1, QPCT, R3HCC1, R3HDM2, RAB11FIP2, RAB11FIP5, RAB22A, RAB26, RAB27A, RAB30, RAB33B, RAB3B, RAB3C, RAB40C, RABEPK, RABGEF1, RAC1, RAI2, RALBP1, RALGAPA2, RALGPS2, RALYL, RAMP2, RANBP9, RAP1A, RAP1GAP, RAP1GAP2, RAP2B, RAPGEF2, RAPGEF4, RASA4B, RASGRF1, RASSF2, RBFOX2, RBFOX3, RBM25, RBM7, RBMS3, RBMX2, RBX1, RCAN1, RCAN3, RCHY1, RDH14, REEP1, REEP2, REEP6, RELN, RET, RETREG1, REX1BD, RFT1, RFTN2, RFX5, RGL4, RGS14, RGS17, RGS19, RGS20, RGS6, RGS7, RHOA, RHOC, RIC3, RIMBP2, RIMOC1, RIMS1, RIMS2, RIMS4, RIN2, RINT1, RIPOR1, RIPOR2, RLBP1, RMC1, RMDN2, RMND1, RNASEK, RND3, RNF130, RNF14, RNF141, RNF146, ROBO2, RP2, RP9, RPH3A, RPIA, RPL29, RPL36A, RPL37, RPL39L, RPRD1B, RPS29, RPS4Y1, RPS6KA2, RPS6KA5, RPS6KC1, RTN1, RTN4R, RTN4RL1, RTRAF, RUFY2, RUNDC3B, RUNX1T1, RWDD3, RWDD4, RYR2, S100A10, S100A11, S100A6, S100B, S1PR1, S1PR2, SAMD12, SAMD14, SAMD4A, SAMD8, SANBR, SARDH, SARM1, SARS1, SATB1, SATB2, SC5D, SCAI, SCAMP5, SCG2, SCG3, SCG5, SCN2A, SCN3A, SCN3B, SCO2, SCPEP1, SCRIB, SCUBE1, SCYL1, SDC3, SDE2, SDF2, SDHAF4, SDHD, SDK2, SEC14L2, SEC23B, SECISBP2L, SELENOM, SELENOW, SEMA4B, SEMA4D, SEMA6A, SEMA6B, SEMA6D, SEMA7A, SENP7, SEPHS1, SEPTIN12, SEPTIN3, SEPTIN5, SEPTIN6, SEPTIN7, SERINC5, SERPINC1, SERPIND1, SERPINF1, SERPINF2, SERPING1, SESTD1, SEZ6, SEZ6L, SFXN3, SFXN5, SGCE, SGIP1, SGSH, SGSM1, SGTB, SH2B1, SH2D3C, SH3GL2, SH3PXD2A, SH3PXD2B, SH3RF3, SHANK2, SHANK3, SHC2, SHD, SHISA4, SHISA6, SHPK, SIAH1, SIGMAR1, SIPA1, SIPA1L2, SIRPA, SKIC8, SLC12A5, SLC12A9, SLC13A3, SLC15A2, SLC16A2, SLC16A7, SLC17A6, SLC1A1, SLC1A2, SLC1A3, SLC22A15, SLC22A23, SLC22A5, SLC23A2, SLC24A2, SLC25A14, SLC25A19, SLC25A25, SLC25A38, SLC25A46, SLC25A51, SLC26A1, SLC27A1, SLC2A13, SLC30A9, SLC31A1, SLC32A1, SLC35B1, SLC35B2, SLC35E1, SLC35E2B, SLC35E3, SLC35F1, SLC35F6, SLC38A1, SLC38A2, SLC38A3, SLC38A7, SLC39A12, SLC41A3, SLC44A5, SLC4A1, SLC4A10, SLC4A2, SLC4A4, SLC4A8, SLC5A3, SLC61A1, SLC6A1, SLC6A11, SLC6A15, SLC6A17, SLC6A4, SLC6A5, SLC6A6, SLC6A9, SLC7A6, SLC8A1, SLC8A2, SLC9A1, SLC9A6, SLC9A7, SLC9B2, SLIT1, SLITRK1, SLITRK4, SLTM, SMAD5, SMAP2, SMC1B, SMDT1, SMIM20, SMIM7, SMOC1, SMPD1, SMPD3, SMPDL3B, SNAP25, SNAP47, SNAP91, SNCA, SNCAIP, SNCG, SNED1, SNPH, SNRK, SNRNP200, SNRNP40, SNRPN, SNTB1, SNTB2, SNX11, SNX14, SNX18, SNX19, SNX24, SNX25, SNX29, SOBP, SOD3, SORBS2, SORCS2, SOS1, SOX14, SOX5, SPINK2, SPINK7, SPIRE1, SPOCK1, SPOCK2, SPP2, SPTB, SPTBN2, SREK1, SRSF4, SS18L1, SSBP4, SSH1, SSH3, SST, SSTR2, ST8SIA1, ST8SIA2, ST8SIA3, STAMBPL1, STEAP3, STK16, STK25, STK32C, STMN2, STMN3, STMN4, STOM, STOML2, STON1, STON2, STOX2, STUM, STX17, STX1A, STX6, STXBP5L, SULT1B1, SULT1E1, SULT4A1, SUMO1, SUMO2, SUOX, SV2B, SV2C, SVIP, SVOP, SYBU, SYN2, SYN3, SYNDIG1, SYNGR1, SYNGR3, SYNPO, SYP, SYT1, SYT11, SYT12, SYT2, SYT4, SYT6, SYT7, TAB1, TAC1, TACC1, TAF8, TAF9, TAGLN, TAGLN2, TAGLN3, TANC2, TAOK3, TARBP2, TAX1BP1, TBC1D14, TBC1D19, TBC1D9B, TBCEL, TBCK, TBL2, TBR1, TCF4, TCF7L2, TCHH, TDRKH, TECPR1, TECPR2, TELO2, TENM1, TENM2, TENM3, TESK1, TEX9, TFAP2B, TGFB2, TGFBR3, TGFBRAP1, TGM3, THSD4, THSD7A, THUMPD1, THYN1, TIGAR, TIMP2, TIPE3, TLCD4, TMCC2, TMED2, TMEFF1, TMEFF2, TMEM106B, TMEM121B, TMEM132E, TMEM147, TMEM14C, TMEM150C, TMEM163, TMEM167B, TMEM178B, TMEM184C, TMEM209, TMEM222, TMEM229B, TMEM230, TMEM245, TMEM38A, TMEM47, TMEM53, TMEM63B, TMEM63C, TMEM65, TMEM67, TMEM9, TMSB4X, TMSB4Y, TMT1A, TMTC3, TMTC4, TMUB1, TNFRSF21, TNIK, TNMD, TNPO3, TNR, TOGARAM1, TOMM20, TOMM22, TOMM40L, TOMM5, TOMM6, TOR1A, TOX3, TP53I3, TPBG, TPD52L1, TPGS1, TPGS2, TPH2, TPPP, TPST2, TRAF5, TRAPPC2, TRAPPC9, TRARG1, TRHDE, TRIAP1, TRIM28, TRIM32, TRIM33, TRIM36, TRIM67, TRIM9, TRMT11, TSC1, TSLIG1, TSLIG2, TSPAN17, TSPAN18, TSPAN2, TSPO, TST, TTBK1, TTBK2, TTC21B, TTC34, TTC7B, TTC9, TTN, TUB, TUBB1, TUBB6, TUBGCP5, TUSC1, TUSC2, TUSC3, TXNDC15, TXNDC16, TXNRD1, UBA7, UBAC1, UBAP2, UBASH3B, UBE2D3, UBE2I, UBE2Z, UBR3, UBR4, UBTD2, UBXN2B, UBXN4, UBXN6, UCHL1, UEVLD, UNC119, UNC5C, UNC5D, UPP1, UQCR11, UROS, USP12, USP25, USP39, USP6, USP8, UVRAG, UXS1, VAMP1, VAMP2, VANGL1, VASP, VEZF1, VIP, VKORC1, VNN2, VPS11, VPS33B, VPS35L, VPS9D1, VSNL1, VSTM2B, VSTM2L, VWF, WASF3, WASHC1, WASHC5, WBP2, WBP2NL, WDCP, WDR19, WDR45, WDR7, WIZ, WWP2, XK, XKR4, XKR6, XPR1, XXYLT1, YAF2, YIF1B, YIPF3, YIPF4, ZBTB10, ZBTB18, ZBTB20, ZC2HC1A, ZC3H11A, ZC3H4, ZCCHC10, ZDHHC14, ZDHHC17, ZDHHC3, ZDHHC8, ZEB1, ZEB2, ZER1, ZFAND1, ZFP91, ZFPM2, ZFYVE27, ZFYVE9, ZIC1, ZIC2, ZMAT4, ZMYND11, ZNF346, ZNF462, ZNF536, ZNF608, ZNF646, ZNF740, ZNRD2, ZRSR2, ZYG11A, ZZEF1

Column: DNEU-85-0-s003.xlsx-Boxplots-PG_Genes
Genes (14): APP, CNP, GFAP, HEXB, MAPT, MBP, NEFH, NEFL, NEFM, OLFML3, PLP1, PROS1, S100B, SNCA
